Source: Rummagene, which extracts columns of genes from supplementary tables. Genes are given as human symbols even where the study used another organism, and not in the table's order.

Genes (5): IL33 CYP2S1 GPX4 IL18R1 BACH2
Column: 11325_2021_Article_2356.nxml--Loci
Caption: effect size (ß) with the total number of risk alleles for each individual [19, **2**]  Genome-wide significant (P < 5 × 10−8) loci associated with CRSwNPIL18R16p21BACH2IL3310p1416p13GPX4CYP2S1

Paper: PMC8857115
